Gene lists read by software from the paper's tables and supplementary files (Rummagene). Names were converted to human gene symbols, whatever the organism studied; row order is not kept.

Genes (786): AAR2, ABCE1, ABT1, ACIN1, ADAT2, ADAT3, AIMP1, AIMP2, AKAP1, AKAP17A, ALKBH1, ALKBH5, ALYREF, API5, APOBEC4, APTX, AQR, ARL6IP4, ASCC1, BARD1, BCDIN3D, BICC1, BMS1, BOP1, BRCA1, BRIX1, BUD13, BYSL, C11orf68, C1D, C1QBP, CACTIN, CASC3, CCDC59, CCDC86, CD2BP2, CDC5L, CEBPZ, CHERP, CHTOP, CLASRP, CLP1, CMSS1, CMTR1, CMTR2, CNOT1, CNOT10, CNOT11, CNOT2, CNOT3, CNOT4, CNOT9, CNP, CPSF1, CPSF2, CRNKL1, CSDE1, CSTF3, CTU1, CTU2, CWC15, CWC22, CWC25, DALRD3, DAP3, DARS1, DARS2, DBR1, DCAF13, DCP2, DCPS, DDX10, DDX18, DDX24, DDX27, DDX31, DDX41, DDX49, DDX51, DDX52, DDX54, DDX55, DDX56, DDX6, DEK, DENR, DGCR8, DHX34, DHX37, DICER1, DKC1, DNAAF2, DNAAF6, DNAJC21, DNMT1, DNTTIP2, DRG1, DRG2, DROSHA, DUS1L, DUS2, DUS3L, DUS4L, DXO, DZIP3, EARS2, EBNA1BP2, EDC3, EDC4, EED, EEF1AKMT2, EEF1E1, EEF1G, EEF2K, EIF1AD, EIF2A, EIF2B1, EIF2B2, EIF2B3, EIF2B4, EIF2B5, EIF2D, EIF2S1, EIF2S2, EIF3A, EIF3B, EIF3D, EIF3E, EIF3G, EIF3H, EIF3J, EIF3K, EIF3L, EIF3M, EIF4ENIF1, EIF5, EIF5B, EIF6, ELAC1, ELAC2, EMG1, ENDOU, ENDOV, EPRS1, ERAL1, ESF1, ESS2, ETF1, EXO1, EXOSC1, EXOSC10, EXOSC2, EXOSC3, EXOSC5, FARSA, FARSB, FASTKD1, FASTKD2, FASTKD5, FAU, FCF1, FIP1L1, FTO, FTSJ1, FTSJ3, FYTTD1, GAR1, GATB, GATC, GEMIN2, GEMIN4, GEMIN5, GEMIN6, GEMIN7, GEMIN8, GFM1, GFM2, GLE1, GNL2, GPATCH1, GPATCH4, GPKOW, GRWD1, GTF2F1, GTF3A, GTPBP3, GTPBP4, GUF1, HDLBP, HEATR1, HELZ, HENMT1, HINT3, HTATSF1, IARS1, IARS2, IGHMBP2, IMP3, IMP4, INTS1, INTS10, INTS12, INTS2, INTS3, INTS4, INTS5, INTS7, INTS8, INTS9, IPO11, IPO4, IPO9, ISY1, KARS1, KGD4, KIN, KPNB1, KRR1, L1TD1, LARP6, LARS1, LARS2, LAS1L, LENG9, LRPPRC, LRRC47, LSM1, LSM10, LSM11, LSM12, LSM2, LSM3, LSM4, LSM5, LSM7, LUZP4, MAEL, MAK16, MARF1, MARS2, MATR3, MCTS1, MECP2, MEPCE, METTL1, METTL14, METTL3, METTL5, MPHOSPH10, MPHOSPH6, MRM1, MRM2, MRM3, MRPL1, MRPL10, MRPL11, MRPL12, MRPL13, MRPL14, MRPL15, MRPL16, MRPL17, MRPL18, MRPL19, MRPL2, MRPL20, MRPL21, MRPL22, MRPL23, MRPL24, MRPL27, MRPL28, MRPL3, MRPL32, MRPL33, MRPL34, MRPL35, MRPL36, MRPL37, MRPL39, MRPL4, MRPL40, MRPL41, MRPL42, MRPL43, MRPL44, MRPL45, MRPL46, MRPL47, MRPL48, MRPL49, MRPL50, MRPL51, MRPL52, MRPL53, MRPL54, MRPL55, MRPL57, MRPL58, MRPL9, MRPS10, MRPS11, MRPS12, MRPS14, MRPS15, MRPS16, MRPS17, MRPS18A, MRPS18B, MRPS18C, MRPS2, MRPS21, MRPS22, MRPS23, MRPS24, MRPS25, MRPS26, MRPS27, MRPS28, MRPS30, MRPS31, MRPS33, MRPS34, MRPS35, MRPS5, MRPS6, MRPS7, MRPS9, MRRF, MRTO4, MSL3, MTERF4, MTFMT, MTG1, MTHFSD, MTIF2, MTIF3, MTO1, MTREX, MTRFR, MVP, NAA38, NAF1, NARS1, NARS2, NAT10, NCBP1, NCBP3, NELFE, NGDN, NHP2, NIFK, NIP7, NKRF, NMD3, NOA1, NOB1, NOC2L, NOC3L, NOC4L, NOL10, NOL11, NOL12, NOL3, NOL6, NOL7, NOL8, NOL9, NOLC1, NOM1, NOP10, NOP14, NOP16, NOP53, NOP56, NOP58, NOP9, NSA2, NSRP1, NSUN2, NUCLEOLIN, NUDT21, NUFIP1, NUFIP2, NUP153, NUP42, NUTF2, PAIP1, PAN2, PAN3, PARK7, PARS2, PCF11, PDCD11, PDCD4, PDCD7, PELO, PES1, PHAX, PHF5A, PHRF1, PIH1D1, PIH1D2, PIN4, PINX1, PLD6, PLRG1, PNN, PNO1, PNPT1, POLDIP3, POLR1E, POLR1G, POLR2D, POLR2E, POLR2F, POLR2G, POLR2H, POLR2I, POLR2K, POLR2L, POLRMT, POP1, POP4, POP5, POP7, PPAN, PPP1R8, PQBP1, PRIM1, PRKDC, PRORP, PRPF18, PRPF3, PRPF31, PRPF38A, PRPF38B, PRPF39, PRPF6, PRPF8, PSMA6, PSTK, PTCD1, PTCD2, PTCD3, PTRH1, PTRH2, PTRHD1, PUF60, PUM3, PUS1, PUS10, PUS3, PUSL1, PWP2, PYM1, QRSL1, RAMAC, RAN, RBBP6, RBM17, RBM18, RBM19, RBM20, RBM22, RBM25, RBM28, RBM33, RBM34, RBM41, RBM42, RBM43, RBM44, RBM45, RBM48, RBM8A, RBMX2, RDM1, REPIN1, REXO1, REXO2, RIDA, RIOK2, RNASE10, RNASE13, RNASE9, RNASEH1, RNASEH2A, RNASEH2B, RNASEH2C, RNASEK, RNASEL, RNASET2, RNH1, RNMT, RNPC3, RNPS1, RO60, RP9, RPF1, RPF2, RPL10A, RPL11, RPL12, RPL13, RPL13A, RPL14, RPL15, RPL17, RPL18, RPL18A, RPL19, RPL21, RPL23, RPL23A, RPL24, RPL27, RPL27A, RPL28, RPL29, RPL30, RPL31, RPL32, RPL34, RPL35, RPL35A, RPL36, RPL37, RPL37A, RPL38, RPL4, RPL41, RPL5, RPL6, RPL7A, RPL8, RPL9, RPLP0, RPLP1, RPLP2, RPP14, RPP21, RPP30, RPP38, RPP40, RPS10, RPS11, RPS12, RPS13, RPS14, RPS15, RPS15A, RPS16, RPS18, RPS19, RPS19BP1, RPS2, RPS20, RPS21, RPS23, RPS24, RPS25, RPS26, RPS27A, RPS28, RPS29, RPS3, RPS3A, RPS5, RPS6, RPS7, RPS8, RPS9, RPUSD1, RPUSD2, RRP12, RRP15, RRP36, RRP7A, RRP8, RRP9, RRS1, RSL1D1, RSL24D1, RSRC1, RTCB, RTF1, RUVBL1, RUVBL2, SAMHD1, SAP18, SARNP, SART1, SART3, SBDS, SCAF1, SCAF11, SEPSECS, SETD7, SETX, SF3A1, SF3A2, SF3A3, SF3B1, SF3B2, SF3B4, SF3B5, SF3B6, SFSWAP, SHQ1, SKIC2, SLBP, SLC4A1AP, SLIRP, SLU7, SMG1, SMG5, SMG6, SMG7, SMG8, SMG9, SMNDC1, SND1, SNIP1, SNRNP25, SNRNP27, SNRNP48, SNRPA1, SNRPC, SNRPD1, SNRPD2, SNRPD3, SNRPE, SNRPG, SNU13, SNUPN, SNW1, SON, SPOUT1, SRA1, SRBD1, SRFBP1, SRP14, SRP19, SRP54, SRP68, SRP72, SRP9, SRPRA, SRRM1, SRRM4, SRRT, SSU72, STN1, SUB1, SUPT4H1, SUPT5H, SUPT6H, SUPV3L1, SURF6, SUZ12, SWT1, SYF2, SYMPK, TARBP1, TBL3, TCOF1, TDRD10, TDRD12, TDRD3, TDRD5, TDRD7, TDRKH, TEFM, TEP1, TERT, TFAM, TFB2M, TFIP11, TGS1, THG1L, THOC1, THOC2, THOC3, THOC5, THOC6, THOC7, THUMPD1, TOE1, TPR, TRDMT1, TRIT1, TRMT1, TRMT11, TRMT112, TRMT13, TRMT1L, TRMT44, TRMT5, TRMT6, TRMT61A, TRMT61B, TRMU, TRNT1, TRPT1, TSEN15, TSEN2, TSEN34, TSEN54, TSFM, TSN, TSNAX, TSR1, TSR2, TSR3, TTF2, TYW2, TYW3, U2SURP, UBTF, UPF2, URB1, URB2, URM1, USB1, USP10, USP39, UTP11, UTP15, UTP18, UTP20, UTP23, UTP3, UTP6, VARS2, WARS1, WARS2, WBP4, WDR3, WDR36, WDR4, WDR43, WDR46, WRAP53, XAB2, XPO1, XPO4, XPO5, XPO6, XPOT, XRCC6, XRN1, XRN2, YARS1, YARS2, YRDC, YTHDC1, ZC3H10, ZC3H11A, ZC3H13, ZC3H14, ZC3H15, ZC3H18, ZC3H3, ZC3HAV1L, ZC3HC1, ZCCHC17, ZCCHC24, ZCCHC3, ZCCHC7, ZCCHC8, ZCCHC9, ZCRB1, ZFC3H1, ZGPAT, ZMAT2, ZMAT3, ZMAT5, ZNF579, ZNF598, ZNF622, ZNF638, ZNF768, ZNFX1, ZNHIT6, ZRANB2
Column: medi-103-e39639-s001.xls-RBP_table-members_of_paralogous_family; medi-103-e39639-s001.xls-RBP_families-paralogous_family

Genes (316): A1CF, AAMP, AARS1, AARSD1, ABCF1, ACO1, ADAD1, AEN, AFF1, AGFG1, AGO1, AICDA, AKAP13, AKAP8, ALKBH8, ANG, ANGEL1, ANKHD1, APEX1, ARPP21, ASCC3, ASH1L, ATG16L1, ATXN1, ATXN2, AUH, AZGP1, BAZ2A, BCLAF1, BTRC, BUB3, BZW1, C2orf15, C6orf52, CALR, CAPRIN1, CARHSP1, CARS1, CAVIN4, CCAR1, CCNC, CDC40, CDK10, CDK5RAP1, CELF1, CIRBP, CLK1, CNBP, CNOT7, CPEB1, CPSF3, CPSF4, CPSF6, CRYZ, CSTF1, CSTF2, CTIF, CWF19L1, DAZ1, DAZAP1, DCP1A, DDB1, DDX17, DDX19A, DDX20, DDX21, DDX23, DDX28, DDX3X, DDX60, DHX15, DHX36, DHX38, DIMT1, DIS3, DNAH1, DNAJC12, DNAL4, DNMT3A, DUSP11, DZIP1, EEF1A1, EEF1B2, EEF2, EEFSEC, EIF1, EIF1AX, EIF2AK1, EIF2S3, EIF3C, EIF3I, EIF4A1, EIF4B, EIF4E, EIF4G1, EIF5A, ELAVL1, ENDOG, ENOX1, ERI1, ERN1, EWSR1, EXOSC4, EXOSC7, EZH1, FAM120A, FARS2, FASTK, FBL, FBXO17, FMR1, FRG1, FUBP1, G3BP1, GAPDH, GCFC2, GNL1, GNL3, GPATCH8, GSPT1, GTPBP1, GTPBP10, HABP4, HARS1, HDGF, HELZ2, HEXIM1, HNRNPA0, HNRNPC, HNRNPF, HNRNPK, HNRNPL, HNRNPM, HNRNPU, HSPBAP1, IFIT1, IGF2BP1, ILF2, INTS6L, IPO13, IPO5, IPO7, JAKMIP1, KAT5, KHDC1, KHDRBS1, KTN1, LARP1, LARP4, LARP7, LCMT1, LIN28A, LONP1, LRRFIP1, LSM14A, LSM6, LUC7L, MAGOH, MAZ, MBNL1, METAP2, METTL25, METTL2A, MEX3A, MKRN1, MOV10, MPST, MTPAP, MTRF1, NANOS1, NCBP2, NFX1, NONO, NOP2, NOVA1, NPM1, NR0B1, NSUN5, NUDT16, NXF1, NXT1, NYNRIN, OAS1, PABPC1, PABPN1, PAIP2, PAPOLA, PARN, PARP1, PARP11, PARP4, PATL1, PEBP1, PEG10, PIWIL1, PNRC1, POLR1B, POLR2A, POLR2J, PPARGC1A, PPIA, PPIB, PPP1R10, PRDX1, PRKRA, PRPF19, PRPF40A, PSMA1, PTGES3, PUM1, PURA, PUS7, QTRT1, R3HCC1, RANBP17, RANBP2, RARS1, RAVER1, RBFOX1, RBM10, RBM11, RBM14, RBM15, RBM23, RBM24, RBM26, RBMS1, RBMX, RBPMS, RC3H1, RCL1, RIGI, RIOK1, RNASE11, RNF113A, RNF17, RPL10, RPL22, RPL26, RPL3, RPL36A, RPL39, RPL7, RPP25, RPS17, RPS27, RPS4X, RPSA, RPUSD3, RRP1, SAFB, SAMD4A, SCAF4, SECISBP2, SETD1A, SIDT1, SMAD1, SMN1, SNRNP35, SNRPA, SNRPB, SPATS2, SREK1, SRPK1, SRRM2, SRSF1, SRSF10, STAU1, SUGP1, TAF9, TARS1, TCERG1, TDRD15, TENT2, TENT4B, TENT5A, TEX13A, THUMPD2, TIA1, TLR3, TNPO1, TNRC6A, TOP1, TOP3A, TRA2A, TRIM21, TRIM25, TRIM45, TRMT10B, TRMT2A, TRUB1, TSLIG3A, TXNL4A, TYW1, U2AF1, U2AF2, UBA1, UBA52, UBAP2, UNK, UPF3A, UTP14A, VARS1, WDR12, YBX1, YTHDF1, ZC3H12A, ZC3H4, ZC3H7A, ZCCHC14, ZFP36, ZFP62, ZFR, ZMAT1, ZNF239, ZNF385A
Column: medi-103-e39639-s001.xls-RBP_table-representative_family_member

Paper: PMC11404941 (part 2 of 2)
